Gene lists read by software from the paper's tables and supplementary files (Rummagene). Names were converted to human gene symbols, whatever the organism studied; row order is not kept.

Genes (835): DEDD2, LDLRAP1, ZNF148, SPSB1, FASLG, TRAF2, IFNAR1, KRT8, TFAP2A, SMAD2, EEF1G, BOC, REL, BCL2, CASP7, GNA11, NRBP1, JAK3, SLC25A4, SNX1, SLC2A4, EFNA3, RANBP9, TGFB1, APAF1, SRC, TP53BP1, RIPK2, MAGI3, WIZ, CRYAA, CTNNB1, APBB3, KRT18, CXCL12, ACTR3, ERBB3, MATK, PLCG1, VEGFD, BAX, FBXL5, COL7A1, MAPK8IP1, MAST2, DVL3, PCNA, TP73, CCN2, PRKAR1A, IRS2, HSP90B1, GTF2I, PITPNM1, UBE2D1, MAST1, BAK1, MVP, TLE1, RAI1, CALM1, MPP1, MAP2K5, IL7R, MAP3K5, PSMC3, SHANK2, CASP6, ACACA, ARRB2, MPP2, SEC13, IL23R, XRCC1, HMMR, CSF2RB, NEDD9, BUB1, SNAPIN, PTPRS, TOB1, GATA2, INPP5D, LYN, ANG, TCF3, ELF3, SLA, CENPC, CBL, SEC31A, NKIRAS2, COL4A1, NAE1, IL6ST, KIF23, TJP1, CALCOCO2, TNC, CSNK2A2, C1QBP, CAV1, ZNF71, MED19, KHSRP, HTRA2, PTK2, SNX4, BMAL1, HNRNPAB, INPPL1, SQSTM1, PRSS2, CNR1, NFKBIA, RPA2, MYC, CBY1, CDH24, SCAMP1, CTBP1, CTNND2, AXIN1, MASP1, PTPN13, FRS2, KISS1, MUC1, CEP55, APOE, RAB8B, MAPK3, CDC25A, EGF, NUMB, FN1, CCNB1, ACP1, PTPRU, DNMT1, BECN1, SH2D3A, BACE1, FRS3, PML, PAX3, NR3C1, RPS6KA5, NELFB, CXCR4, FGF2, IL1RAP, CORT, VMA22, MIDN, ACVRL1, TUBG1, FTL, AGTR1, SUMO4, NFYA, VAV3, FLNA, ENG, PSMA3, CDH5, EP300, SSX4, CCL2, GRIN2D, ERBB4, PAK1, RBPJ, CASP1, MDM2, TIAM1, GATA1, GBP2, COPS5, CREB1, CDH3, CHD3, COL4A2, ACP3, CSE1L, APBB2, GADD45A, ZHX1, SERBP1, VRK3, GHR, GLOD4, APPBP2, MCM2, APC, COL4A4, AVEN, BGN, ZNF135, EFNA2, SNX6, GADD45GIP1, PDIA4, IL2RA, GRB10, PIAS3, SH2B2, YWHAZ, VCP, ARHGAP32, CASP10, BRAP, SNX2, LRP1B, MCM7, CFLAR, CTNND1, CLTCL1, BID, HIPK2, CSNK2B, KRT7, XPO6, PITPNA, LCN2, VAV2, NPM1, CRK, SYNGAP1, GFI1B, ZNF219, NRP1, CDH2, COL1A2, FSCN1, ARNT2, SMC1A, MMP1, GNAI1, HOXB7, SNRPD2, MCRS1, TGFBR2, STUB1, ANXA1, PRKCI, NFKBIB, PKIA, HBA1, SDC2, H2AX, PLEC, COL4A3, TPT1, ZPR1, CENPB, CXCL8, HIF1AN, FGFR1, NDUFA13, MCM5, DAB1, A2M, UBE2E3, PICK1, KIDINS220, FBN3, SPP1, EIF6, SPN, VAV1, MSH2, CTNNBIP1, ATP5F1C, PPARA, MYT1, FANCD2, LEPR, P2RY2, HBEGF, POLR2K, EPB41, CSF3R, HIPK3, LRP1, CALM2, ANK1, TMBIM6, HGF, NCOA1, CCND1, KRT1, TNFRSF10B, GNA14, HADHB, S100A7, NLK, SACK1D, RRM2, PSMA5, CHUK, RGS16, RNF126, CBLC, AREG, VEGFA, SSTR2, CDK2, GADD45G, ICAM1, APBB1, CLU, MICAL1, IQGAP1, CDKN1A, PIK3R2, TBK1, ATP1A1, IGF1R, APEX1, FAS, ITGA2, NCOA2, LMO4, HSD17B10, HES1, PRKCD, CLTA, JAK2, LTBP3, MAGI2, NCOR2, STAT5A, RPS2, BCLAF1, RAD50, DLG1, NUFIP1, PRKACA, GAPDH, MMP25, HCK, GSK3B, PTMA, CDK4, IKBKG, SRGN, E2F4, LCK, SOX17, LGALS3, CAPN3, CAPN1, PER1, HLA-A, FGFR4, SMAD3, RTN4, NUMBL, ACTL6B, PTPN6, DCTN2, MAP3K3, FADD, RBBP8, CDH1, ABRAXAS1, HMOX2, TNFSF11, PRKCA, CUL1, MAP3K7, PRKD1, CTNNA1, RPS6KA1, FER, ITGAV, PXN, CTBP2, WEE1, NBN, GNAI2, HSP90AB1, LTBP4, RASA1, SHC3, LUM, MAP3K4, SOS2, GNAQ, SOCS1, HAX1, CEBPA, CTTN, MMP14, CLDN4, NDN, TUBA1B, APP, LCP2, DPT, AURKA, SELE, ANTXR1, ARHGEF1, DVL1, H3-4, ACTA1, BLMH, PLD2, CEACAM1, GNA13, CSK, KRT17, NKIRAS1, DOCK7, HABP4, PSMB7, CBLB, COMMD1, RAP1A, DAP3, JUP, PTPRF, NEDD4L, UBE2L3, YES1, MOAP1, SH2B1, ITGB4, CAV3, RB1, RUVBL1, PSMA4, MAPK1, UBE2I, BNIP3, EPHA2, MAGI1, PKN1, SPOCK3, CMA1, MYOD1, CCL7, ERC1, STAT3, TUBB2A, PIN1, COL18A1, PPP1CA, PTPN14, IFI16, BCAP31, GAB1, MAST3, PTPN18, RET, ITGB3, JMJD1C, APBA2, SALL1, MMP13, ACAN, EEF1A1, ZFYVE9, ATRX, ZNF467, HDAC1, RPL13, NF1, HDAC3, TSHR, TUBA4A, TGFA, BCL2L1, PKD1, DLG4, RBBP4, RXRA, PLK1, TRIP10, KLC1, BMX, UBR1, ARHGEF12, CD4, CCNA1, H1-1, CSNK2A1, PLD3, SHB, HRK, CA12, VHL, IKBKB, IL6R, GPC1, SNCB, PSAP, CASP9, BMP2, TNK2, TGFBR1, GLB1, PLSCR1, JAK1, CCNA2, PTPN1, STAP2, RFC1, PECAM1, LARP1, MED1, HSF1, UBE2D2, AMH, ANXA5, COL4A5, SH2D2A, LAMA1, CSNK1A1, TIMP2, DOK2, TP63, ITSN1, ITGB6, FBP1, ARRB1, SPARC, YWHAE, TIMP3, COL2A1, FBXW11, HOXC10, CDKN2A, RBM5, PSMB5, HSP90AA1, CSNK1D, BCAN, FOXO1, PTEN, PLCG2, MMP2, RAD51, BRCA2, ATM, TCF7L1, CASP3, MAP3K2, SERPINA3, CHGB, CIC, ELP2, PSMB4, EPS8, PSMA1, ABL1, FYN, ATF1, GRB2, NFKB1, H4C16, SLC3A2, PLD1, JUND, EPS15, POLR2A, DYNLL1, PPM1A, DCLRE1C, MAPK8, NCSTN, ESR1, TIMP1, BRCA1, ELP1, PSMB1, CTSD, PTPRJ, GLMN, RECQL5, SPTBN4, PSMB6, TGFBR3, PTPN2, AXIN2, ACHE, CDC25C, NGFR, SKP1, FOXM1, LEF1, IRS1, RBBP7, PTK2B, EIF2AK2, ERBB2, STMN1, NTRK1, RAPGEF2, YY1, CCR5, NHERF1, IFNAR2, NCK1, VCAN, CCL13, MMP9, NID1, GSN, PSMA7, JUNB, SYK, BTRC, FES, FOXO4, CDH15, MX1, BAD, POU2F1, BRIP1, STAT5B, FGFR3, BAG6, KPNA2, SDC1, FBLN1, IKZF3, CLSPN, BNIP3L, BTC, HSPB1, HTT, DSC3, SUMO1, CD74, H2BC21, VDAC1, DAPK3, HNF1A, NMI, TCF7L2, VIM, STAT1, COPS6, EGLN2, PDGFRB, TP53, SHC1, SST, BAG1, APBA1, UBB, ADAP1, CALM3, STAM2, COPS3, E2F1, CASP4, CCP110, COL25A1, TUBA3C, PLXNB1, COL4A6, FLOT1, EGFR, CDK7, TSG101, THBS1, HUWE1, CRYAB, FLT4, MCM3, TBL1X, RAD9A, NFKB2, GNA12, DHX9, CAMK2A, CCR1, NAA10, CDK6, GRIK2, GIPC1, BACH1, TRAF1, DAXX, KAT5, EFNA1, CAMLG, SNCA, PTPRZ1, PTPRM, CASP2, STK11, PAX5, HIF3A, CASP8, RAC1, KNG1, NGF, BCL3, PKP2, DNM2, TP53BP2, CHD8, ITGB7, HSPG2, EZR, ITGA5, EFNA5, ITGB8, ITM2B, IGFBP3, DMAP1, IDE, SOS1, BARD1, FANCA, HGS, RIPK1, BSG, CAV2, PIK3R1, ERBIN, DLG5, ERRFI1, MED21, EIF3I, MAGED1, HDAC2, YAF2, PGK1, SMARCA4, PTN, PDGFRA, RUVBL2, CLDN1, SFN, SMAD4, SP1, RAF1, DCN, USP9X, TUBB, CALR, CDC34, IRAK1, BNIP1, HIPK1, APBA3, KDR, PSEN1, KPNA6, ACTB, NR5A1, INTS11, AKT1, IL1B, NCK2, RELA, PPID, CEBPB, ZNF350, PKMYT1, GNB2, AIMP2, PPHLN1, USF2, CD44, JUN, H2AC16, MMP7, HOXA9, GRB7, NF2, PTPN11, KPNA1, FKBP8, DEDD, MNAT1, PLG, GRIN1, BMP3, CHEK2, ECT2, CREBBP, DNAJA3, UBE2D3, BHLHE40, HIF1A, RANBP10, F12, MLH1, SOX1, MAP3K14, PMAIP1, RACK1, CDK5, CD82, PDIA3, PTPRK, POM121, UTP14A, ATR, AR, MAPK6, VTN, HAPLN1, PTPRB, PSEN2, BRCC3, SHANK1, ELK1, COL1A1, SIVA1, BCL2L11, FLT1, PITX2, CAMK2G, FNTA, MT-CO2, TRRAP, ETS1, XRCC6, FHL2, ATP1B1, TOP2A, ARNT, CLEC3B, KHDRBS1, CDK5R1, IL2RB, MAP2K1
Column: mmc26.xlsx-SAQPAG-MET
Caption: Supplementary Table S15Differentially expressed genes and possibly affected pancreatic cancer-associated master genes after treatments with saquinavir or celecoxib

Genes (224): BIRC2, PAK1, CDKN1B, IL1B, ITGA5, PTPN11, ERBB2, CDH2, PLCB1, TNFRSF11A, PRKN, IGF1R, PLAUR, TYK2, IGFBP3, LEP, ATM, EPOR, IRS1, STMN1, NOS3, ITGA8, TNFRSF10B, CXCR4, THBS1, CDH5, FAS, AGT, IL2, FGFR1, IGF2R, LAMA1, GSK3B, TGFB1, CD44, ANXA2, HGF, TF, ALK, PARP1, ITPR1, TLR9, ERBB3, EGFR, CAT, HRAS, IL13, CCL2, EGF, MMP1, CRHR1, CDH1, SYK, OPRD1, MDM2, KCNJ1, KDR, AURKA, PIK3CA, ITGB3, AGTR2, FCGR3A, MAPT, TNFRSF10A, PTEN, SPOP, MAP2K1, APOE, NOTCH2, PDGFRA, HIF1A, IL2RA, GRB7, SELP, MUC1, FGFR4, GRM1, TGM2, ADCY5, ACVR1, CLU, TLR4, VEGFA, FGF2, NPY, CD19, RHOA, PTPRC, RGS2, NOTCH1, GRM3, ADRB2, GRIN2B, CCR2, IL6ST, VCAM1, TNFRSF9, PRKCA, ESR1, FGFR2, CFLAR, RELA, ITGB1, PLA2G4A, PRKCZ, NOS2, DRD4, ERBB4, ADRB1, STAT5A, DRD2, IGF1, HLA-B, KIT, CTSB, TSHR, ADRB3, CD36, HSPD1, NCOA1, LHCGR, HTR2A, LDLR, GNAS, CTNNB1, BAX, MMP2, NRP1, PPIA, GCG, DRD1, HSP90AA1, COL1A1, IL6R, COL1A2, INSR, EDNRA, MME, CASP8, DRD3, MET, CSNK2A1, HSPA5, BRCA1, ABL1, GRIN2A, GRK2, CD40, COL3A1, SH2B3, TP53, CALR, BECN1, PTGS2, CAV1, CDK4, JAK2, LEPR, ACHE, CD9, CASP3, SLC2A1, MAPK3, FN1, BDKRB2, EDNRB, NFKBIA, TNF, TOP2A, POMC, PLAU, PTPN2, BCL2, MMP14, SRC, TLR2, FGFR3, CDKN1A, GADD45A, MMP9, IL4R, EPHA2, GLP1R, SERPINE1, AR, ITGA4, BIRC5, CHEK2, RB1, SPP1, PRKCB, EP300, CREBBP, STAT3, MYC, A2M, AGTR1, NTRK2, F2, NOS1, NTRK1, TFRC, GRM2, PRKCE, HTR1A, KRT8, ROS1, AKT2, IGF2, CNR1, MAPK1, GNAQ, CTSD, RET, RAF1, PRNP, AKT1, DOK1, SELL, NOTCH3, TGFBR2, SHANK1, ICAM1, FASLG
Column: mmc16.xlsx-Supplementary_File_S5-Unnamed_2
Caption: Supplementary Table S5Inferred comorbidity relationships of disease pairs from the shared genes

Genes (1692): CEP135, CFAP53, MYB, STEAP3, TAB2, CCT5, MTNR1B, F8, RPL5, HOXA11, RPL11, TBP, GRM1, SCN2A, RIMS1, RTN4R, HCFC1, LAMB1, CHRM3, HR, STAMBP, ELAC2, FBLN5, TRIM32, SPTB, EXOSC8, TGFB3, GNAI3, PML, NANOS1, CEBPE, PTPRJ, DNAJC3, ADIPOQ, MAN2B1, WNT5A, ATXN7, SIM1, SPG7, LDHA, COL1A1, PLAU, KAT6B, PIK3R1, SYT2, LIG1, ICAM4, PEX19, MUTYH, CDC6, TERT, PKD2, NOG, BCL3, KANSL1, FRZB, REN, PTHLH, CD244, HOXA2, GCGR, CAVIN1, POMC, SLC6A4, LTA, GABBR2, PLD3, DOCK8, DCX, TNFRSF4, HPS6, PRF1, SALL1, FLG, MRE11, CD44, HGF, PPP2R5D, UBQLN2, GHR, KCNH2, GRK1, COL1A2, BRF1, DLX2, CD2AP, COL4A4, FAS, ZIC3, MYBPC1, PTPN1, TAL2, NCF4, GNPAT, SNRPE, KRT5, MERTK, ITPR3, IGHMBP2, NDUFB11, TFAP2A, ATP1B1, IGBP1, DYRK1A, SLC22A5, DNMT3A, NPHP1, HLA-DQA1, PPARGC1B, WFS1, LMO2, PRPH2, NRL, EPS8, ADRB3, GNAO1, CASK, KISS1, CETP, SF3B1, AP1S2, SERPINA1, DCC, HLA-B, EIF2AK3, ST3GAL3, SUFU, FOXC1, SNAP25, MYO6, IL12B, SNIP1, GLI2, GNRHR, RUNX1, GHRHR, ELANE, EGF, NRXN1, MMP13, XPC, SMARCA2, IL1RN, GDF6, UBE3A, MEF2C, LTBP3, SCN5A, ADAM9, HCRT, NEUROD1, PABPN1, EIF2B1, NEFL, MPDZ, AKT3, TFG, BRCA1, PLEC, IL13, AR, EMX2, PNKP, GPX1, MSH6, PSMC3IP, HSPB3, CAPN3, CD36, PCNT, NLRC4, MAP3K8, IGFBP7, GATA6, NPPA, CABP2, MAFB, CUBN, PLP1, DTNA, PEX10, PYCR2, GFER, NDUFS7, DNAJC13, TSC2, POU1F1, SOX18, CNTNAP1, SACS, ITPR2, MAP2K1, AXIN2, TH, CAV3, MAPK8IP1, KISS1R, RAB27A, PPARG, TNFSF11, SMAD9, GLI3, DAG1, AP3B1, TRH, IRF7, FKBP10, NT5E, NR5A1, SRY, DUSP6, PTPRF, COL4A1, NDUFB9, MAD1L1, SOX11, CD82, SCT, IDH1, BLNK, SIX3, CD46, HRAS, MSX2, CCL2, ABCA1, SIX5, FGF5, B2M, PCSK1, CFTR, VCL, SPTBN2, TWIST1, LEMD3, MED12, GATA1, MC2R, CRX, IRF8, HDAC4, GPSM2, IL6R, CARD11, AKT1, RPS6KA3, PDHA1, FGF9, BMPR1A, FBN1, NPHS1, L1CAM, LEF1, HTR2A, SERPINE1, ETV6, BCL10, ABCC9, TIMP3, TACR3, GJA1, PDP1, SIGMAR1, FGA, MEGF8, GLUD1, RDH11, JAG1, SNRPB, GNMT, MME, UNC119, XK, ITGB4, CUL7, COG4, AIFM1, SECISBP2, KIFBP, ATP5F1A, NTRK1, SDC3, HLA-C, LIPE, NOTCH1, TJP2, FN1, TRAF3, FOXP2, NDN, MYF6, TBXA2R, CASP8, VHL, PIP5K1C, BMPR1B, GDF5, USF1, WT1, TREX1, TCF3, GP1BA, SLC2A1, MUC1, TEK, DYNC2I1, GABRB3, SLC2A2, ELAVL4, MED25, TTF1, TPM3, TLR3, HDAC8, NLRP1, TMEM98, COL4A5, HSPD1, KEL, EGR2, SOBP, SMAD3, PQBP1, HTRA2, LRPAP1, EMD, SLC34A1, KCNMB1, CXCL12, PPP2R1B, AFG3L2, DHH, AGK, PRKCH, PFKL, EDNRB, ADCY6, GP6, MYCN, DDIT3, ZAP70, GHSR, DNM1L, PLAG1, LHX3, TGFBR2, ROBO2, LRPPRC, TGFBR1, DGCR2, EPB42, PTPRZ1, CAP1, CISH, PRKCA, CDK4, SMC3, IGF1, GATAD2B, EXOSC3, P2RY12, COL7A1, ASIP, SNRPN, DMD, CPAP, CDK6, TUB, FOXP3, TTC19, ACVRL1, TYK2, FGB, VAPB, STX16, CHMP4B, SKI, PDE4D, PTCH2, POR, CHN1, LZTR1, F11, ANK3, TNFRSF10B, ERCC2, LRP2, RARB, CYBA, SYNGAP1, PICALM, HSF4, GRIN2B, EZH1, TNNT1, GPC3, TCF7L2, CENPE, NR2F1, HOXD13, ZFPM2, DST, TNC, RNF139, LIFR, SLC6A3, KDM6A, SHOX, TUBB2B, ATM, NR2F2, IRS1, PRKACA, ZEB2, HESX1, EGLN1, TAF1, ELN, PIK3R2, TP73, PAX9, OAT, KCNA5, VDR, MYO5B, GATA4, OSMR, DAB1, EIF4G1, RFX6, KCNA1, NR2E3, TGFB1, ROM1, IRS2, APTX, RPS28, COL18A1, BANF1, NEK2, FOLR1, SELE, CCND2, FOXG1, ADCY5, UQCRB, ZMYND11, NHERF1, GRIA3, GYPC, TNNI2, PIK3CA, SQSTM1, AP4M1, CHM, IER3IP1, POLR1D, HNF1B, IL12RB1, PCYT1A, ERCC8, SOX10, ATXN1, NLGN3, AURKA, VCAN, VANGL2, CR2, DKC1, MCC, TNNT3, PRG2, CALR, STK4, MEGF10, SOX9, RYR1, MYC, MYO9B, TAPBP, SMS, GABRA1, IKZF1, HLA-DQB1, AVP, FXN, GJA8, PAX8, DRD5, FGF3, BLK, WAS, ROR2, STAT5B, ALDH2, KIF1C, CCL11, ARHGAP31, EFEMP1, GH1, RYR2, EPB41L1, TUBB3, ATR, HNRNPA1, LMO1, CD4, MEF2A, MRTFA, ERBB2, OGG1, MATR3, UNC13D, ADAMTSL4, SMARCB1, SNRNP200, PROC, CST3, TLR5, LCK, PRKCSH, PURA, CRYM, IFNG, PDE6D, TCF12, NRAS, RAX, ITGA3, EEF1A2, HIP1, MMP14, C1R, KIF1B, SCN4A, EP300, AMHR2, HMOX1, NR3C1, SMAD6, YAP1, DIAPH2, ARID1B, CBL, COL4A6, AKAP10, COL2A1, PLCB2, CHRNB1, FSHR, CA2, KLK3, PAM16, ALG13, ITGAM, FGF23, CDKN1C, C1S, GJA3, ITGA6, DLG3, SUMO4, CENPF, SPINT2, DOCK2, PCM1, ZFHX3, DLX5, ST14, TBX5, CLCN5, PSEN2, STAT1, PEX14, TRIM2, FGF10, PDC, MDM2, BDNF, LDLR, AANAT, TUBA1A, SRA1, MSX1, NFIX, CD3E, TSG101, MED17, MRPL44, BLMH, ANXA5, SYP, HLA-A, DNMT1, BMP4, KCNJ1, HNF4A, C1QB, RNF135, PHGDH, CFL2, IL31RA, UBA1, BCL2, PCNA, SALL2, GSC, STAT4, TRPM7, IL21, RPL10, TTR, GABRG2, MS4A2, GFI1B, SNCB, DNAL4, VIM, CCDC88C, PKP2, NKX2-1, APOE, HSD17B10, SPN, LTBP4, CEP57, SYNJ1, CD79A, EDA, CDH3, UCP2, PIK3R5, COL3A1, AGRP, ATXN3, PAX6, EWSR1, POGZ, ACAT2, SH2B3, DSP, DCN, CRYAB, UQCRQ, FOXL2, EXPH5, ADNP, CHRND, SOX3, CSF1R, KLF11, NPM1, CA12, NIPBL, PSAP, AFF4, RGS5, BICD2, OCLN, GAD1, LAMB3, NDUFA2, GCSH, TDRD7, SCARB1, COL25A1, FCGR1A, ABCC2, LRSAM1, HMGA2, EFTUD2, DIAPH1, AQP1, DSC3, GSN, LEP, RAC2, SERPIND1, NFU1, KALRN, PAX1, HPS5, CORO1A, GORAB, MEOX1, HBEGF, PTPN12, ACTN1, RHAG, SMARCE1, CBX2, ATP2B2, AIRE, WDR73, SPRED1, KLF1, TNFRSF11A, TAC3, ZNF335, BLM, CHAT, OCRL, AGT, EGFR, MYO5A, GRIN2A, FBP1, ARFGEF2, FEZ1, ERBB4, KCNQ2, CEBPA, FLT3, PEX5, TAP2, KCNB1, SS18, IRF4, ORC1, IFT172, IFNA1, MYO15A, COL17A1, CACNA1A, CLEC4M, PBX1, ARID1A, MXI1, FLNC, CHMP1A, CHD8, CLPB, DRD4, CFB, IRAK4, LCT, DNASE1, F2, PDGFB, DNM1, MYLK, RPS10, RBM8A, ACKR1, NKX2-5, IL17RD, PPP2R1A, RPS19, CAT, FANCD2, AGXT, CHRNA4, TP53, F10, ALB, PLEKHA1, GNB3, TARDBP, AP1S1, KIF5C, TP63, PTGER2, NFKB2, ALPL, WNK1, GDI1, LBR, CLIC5, MS4A1, TBX19, MYOZ2, CRIPT, GNA11, HAX1, SERPING1, PLA2G2A, MC1R, PLAGL1, ALOX5, HOXA1, SSX2, FOXP1, CDH1, CD247, TLR2, SOX2, ALDOB, MPC1, NOS2, USH1C, IRF1, F12, FUS, RAB33B, PROP1, SELP, TAF2, SPTA1, CSRP3, IRF5, UCHL1, OGDH, SCNN1G, BRAF, CALM1, NSMF, KCNMA1, PAFAH1B1, CD27, MPL, SDHC, FMR1, MAP2K2, RBM10, RARA, C5, AGRN, NOL3, SF3B4, NFKBIA, BTK, CD40LG, ROGDI, MCM4, PXN, GUCY2C, CCL3L1, ITGA8, NR0B2, IFNAR2, LAMA4, JAK2, FSHB, KCNE3, TG, GFI1, PRKG1, PDCD10, HLA-DPB1, TRIM37, MAX, DARS1, ARNT, PON1, NPR3, PLCE1, ARNT2, MST1, NAA10, GFAP, ERF, POLD1, SLC9A1, ATRX, DDR2, PRPS1, SF1, NCSTN, SERPINC1, PHYH, HNF1A, TNNI3K, POLH, PROS1, UBE2B, IL1B, NSD1, AVPR2, CD151, CRELD1, RFX5, ADAMTS10, HP, DTNBP1, BIN1, EIF4E, GNAS, NOTCH3, ACTA1, BACH1, ESR1, TLR4, LAMA3, TRIP11, CSTA, EFNB1, USH2A, BHLHE41, EPOR, TFE3, COQ6, NIN, LMX1B, OTX2, FHL1, ERCC5, POLA1, XIAP, TALDO1, COL6A1, CHMP2B, KIR3DS1, GNAT1, FCGR3A, MID2, HTR1A, CACNA1C, MAF, HABP2, FADD, IKBKG, ANK2, BCL6, GPD1, KCNQ1, MYH2, HOXD10, KCNK3, SH3BP2, GPI, DOCK7, KLK1, PSEN1, ZBTB18, FANCL, TPM2, CSF2RA, SH2D1A, RGS9, FZD6, AIP, UROD, HBA1, APOB, EPB41, GRIN1, CAV1, CREBBP, TNPO3, HMGCR, ATP2A2, POU3F4, ELP1, TRIM24, TAF4B, CTSD, AKT2, GCG, TCAP, STX11, CCND1, SMPD1, MYOC, APC, RFXAP, KRT14, ZNF423, ACO2, KRT18, FZD4, MITF, ANTXR1, EDN3, PAX2, STXBP1, MMP3, CTDP1, KIT, RPSA, XPA, KITLG, VLDLR, CALM2, SKIC2, CDK5RAP2, CTNNB1, ACE, NECTIN4, TYROBP, IL2, BSG, PLCG2, NDRG1, ITGA2, SMAD1, CHUK, ZBTB16, GUCY2D, SERPINF1, MECP2, KCNJ11, DVL1, TRAF3IP2, SERPINF2, GOLGA5, WIPF1, PHOX2A, DOK1, ADD1, EDN1, COPA, COG5, BUB1, TRPS1, CARD14, COL9A2, SETBP1, ESRRB, PLAT, VIL1, SMAD4, SLC35A2, CYCS, C4A, ICAM1, SMN2, SMN1, IL1RAPL1, MBL2, ANG, FANCE, TBX4, POLR1C, GRIP1, USP9X, CERT1, FANCA, HOXB1, SETD5, GTPBP3, ITPKC, GGT1, OFD1, RAG1, APBB2, GDNF, AIMP1, CAST, ENO1, NEFH, DPM2, CBFB, TOP1, ERBB3, COL4A3, SPG21, LYL1, TUBA4A, EDAR, TGFB2, LRP6, PRSS1, IMPDH2, FOXD3, ORC4, NOTCH2, CRIPTO, PRKDC, KCNA2, P4HB, KAT6A, CNGB1, BCAP31, ACTN2, SYNE1, RB1, ADRA2B, MLF1, PTCH1, DNM2, NQO1, TMPO, SYN1, TRIM33, CARD9, KRT81, NGF, MYO7A, CACNG2, LEPR, LMNB1, SHH, PAX7, TNNI3, PER2, ARC, EIF2B5, IL10, CDT1, PITX1, FCGR3B, PTGDR, NDUFA13, NOS3, TRPV4, FTL, NDUFS6, UBR1, SMARCA4, DYSF, LYST, IHH, TTN, MYL2, HTRA1, PNPLA2, RAD54B, CASP10, ACACA, TCL1A, GLB1, PLK4, CSH1, TXNL4A, SOD2, CHIC2, GRN, CSF3R, INSR, IDH3B, MIF, TRIOBP, RGS2, KRIT1, EFEMP2, OPTN, RANBP2, RLBP1, PEX12, MAML2, DEK, FBXO7, TOPORS, SH3GL1, SRC, TUBA8, FGFR1, SLC22A4, EEF2, LFNG, ALDOA, PTPN11, KMT2A, RASSF1, EHMT1, ACP5, CFH, KIF22, ITGA7, HK1, PCBD1, UCP3, SPEN, PLCD1, ACVR1, VWF, FGFR2, DNMT3B, GPHN, IL6, NCR3, SATB2, TAL1, FANCC, PRKAR1A, TLR1, IL11RA, ABCB1, MMP1, IL7R, TMPRSS3, SLC25A4, PEX6, NECTIN1, GPR143, MLH1, HINT1, ITK, PRRX1, GNRH1, NDUFV2, CD59, ADCY10, ALX1, LHCGR, DCAF8, CLDN1, PRNP, SMAD7, SNAP29, BRCA2, CACNB4, KDR, C9, CHRNA7, KLF6, CNTN1, TCF4, KCNJ6, B9D1, KRT8, PAK3, PDGFRB, CD55, IGSF1, RRAS2, GNAI2, PEX2, OPN1MW, SBF1, IGF2R, LHB, ANKRD11, PLA2G4A, FLNA, TEX11, CP, PITX2, SSTR5, FASLG, PDHB, FGF17, PGR, MEN1, ARHGAP26, TRPC6, SORT1, IL36RN, TUBB, TBC1D4, CTSK, NUMA1, TSHR, MIB1, TUBB2A, ALOX12B, ECM1, SNCA, RHO, WWOX, KRT1, SHANK3, CCR5, DMPK, PPARA, ACTC1, STUB1, TNFRSF13C, DCLRE1C, APOA1, ITGB6, TTF2, NDUFS2, LHX4, DEAF1, ACTN3, ADRB2, TUBG1, BCR, SLC4A1, MECOM, NRG1, CITED2, SERPINH1, ATP6AP2, GYS1, ODC1, TNF, BAG3, VCP, SORL1, AKAP9, WRN, TNFRSF11B, GRID2, RET, ZIC2, SP110, MAPT, CREB1, WHRN, HOXC13, PTPRC, MMP9, RUNX2, HSPB1, MID1, BBS4, PRSS2, MUSK, ITPR1, SUCLG1, NDE1, EDNRA, ASCL1, CSF2RB, OPN1LW, MYO3A, HDAC6, SRP72, BMP1, FCGR2A, RAD21, PRPF3, KNG1, ZEB1, RPGR, TPI1, SHANK2, MYD88, EMG1, MIP, TRHR, TRAPPC2, BRIP1, LPP, PHC1, ABL1, LMNA, MYOT, TNFRSF1A, HMMR, DNAJB6, MASP1, KCTD17, HLA-DRB1, CALCR, IL10RA, CBS, RIN2, ITGA2B, PRDM16, UBE2A, ACTG1, MYH9, ACTA2, LPL, ARHGEF6, ACVR2B, FTH1, CNTNAP2, SCN8A, PRKN, CRADD, THAP1, A2M, ADRB1, ATXN2, PDX1, AXIN1, LRP5, PGK1, CTCF, SARS2, VPS35, FOXE1, NF1, MC3R, C2, JUP, ASAH1, RASA1, APCS, RPIA, KLKB1, TRPC3, RBPJ, BLOC1S6, FHL5, TPM1, FLT4, DHFR, ENG, CNTN2, MET, LAMA2, ATN1, APP, PLOD3, DRD2, RBBP8, BMPR2, PRKCD, PTH, IKBKB, FAM20C, PDGFRA, INVS, SOS1, TFR2, FBLN1, NR3C2, SYNE2, TF, KRT10, CD3G, GCH1, FLNB, DLX3, PUF60, CLK1, CCL3, NR0B1, AMH, ANK1, ACHE, PRKRA, IL2RA, PLEKHM1, EPAS1, COL5A1, GATA2, PRPF4, PORCN, BCOR, TREM2, TFAP2B, C4B, MADD, PDE6G, THRA, F5, TSHB, PMP22, RNF216, CTLA4, IL2RG, CXCR4, TEAD1, F9, IGF1R, PEX13, RIT1, DMP1, RAPSN, AGTR1, SUMO1, CRYAA, TICAM1, TMPRSS6, MEFV, NLRP12, MC4R, GATA3, CYLD, ACTB, COLQ, ARG1, RDX, ADAM10, DDB2, KRT17, ADA, CSNK1D, FGFR4, LRP8, F13A1, FKBP5, SRCAP, SIL1, PLG, PLTP, COL4A2, NUP214, GJB1, HFE, FHL3, GHRL, THBD, LAMA1, WNK4, TAP1, MMP2, CDK5, ITM2B, RAP1GDS1, DIS3L2, EXT2, SCNN1A, RAB18, CATSPER1, FGF8, EYA1, CTSC, RAI1, CDKN1B, GLUL, FGFR3, DES, PFKM, SERPINB6, GRIK2, SOD1, HADHB, KIF5A, CD3D, BUB1B, APOA2, GUCA1B, MED23, F7, PRKCG, RAF1, HUWE1, DIABLO, RFXANK, ITCH, DISC1, PPIB, IFT140, KCNJ2, NME1, CASR, HPCA, GOSR2, CUL4B, IFNGR2, MSH2, CYBB, ACVR1B, PSTPIP1, TIRAP, C1QA, IRAK3, CHEK2, THRB, EIF2B2, RELN, CSTB, ALX4, PAX5, CD19, DCTN1, IL21R, C6, ACTN4, KARS1, CACNA1D, ADAM17, PRLR, NTRK2, ITGB3, CD79B, SCNN1B, HTT, CHRNA1, KCNJ10, SPART, TGFBI, ACAN, PFN1, VPS33B, HSPB8, RPS14, TCOF1, KIR3DL1, RDH5, SLA, WNT4, MUC7, STAT3, PAX3, SMO, DDX11, SOX17, TOP2A, ERCC6, HMGCL, CR1, CCL5, KCNE1, EIF2B3, VANGL1, ANTXR2, NF2, PHB1, MVP, COMT, LDLRAP1, BMP2, KIF11, CD81, CDKN2A, FGG, KRT6A, G6PD, PIK3CD, RAD50, AFP, PTPN14, ARHGDIA, C3, CUL3, CCR2, DRD3, SERPINA3, NEK1, ERCC3, NPR2, SIX6, BAX, NUP62, TNFRSF13B, MCM6, PALLD, FCGR2B, KRAS, HMGA1, HSPG2, TAF15, NCOA4, KIF4A, WWC1, TSC1, IL4R, CD40, HLA-G, DYRK1B, ALK, UBB, COL11A2, ING1, PRPF6, JAM3, ZNF592, INPPL1, STXBP2, EPHA2, HARS1, TUBGCP4, LZTS1, EPHB2, ECE1, NOP56, LPA, RB1CC1, BMPER, FBN2, STK11, JAK3, HOXA13, ETHE1, ABL2, KLHL3, PRPH, MDK, WNT7A, MALT1, PKD1, SLC25A38, CD8A, ARSL, NCF2, BARD1, IL23R, LITAF, WNT1, IFNGR1, EZH2, TEC, PLCB1, ADRA2C, PTPRO, SYN2, GRM6, KLHL41, SPTAN1, PEX7, UPF3B, TTLL5, DYNC1H1, GNAQ, WDR62, PACS1, CACNA1B, RGR, INS, MSTN, FANCG, ZBTB24, SIX1, NOS1, HRG, ITGB2, KCNK9, BBS10, C7, XBP1, PTEN, RASGRP2, SAG, CDH15
Column: mmc15.xlsx-Supplementary_File_S4-Table_S4_Gene_sets_used_for_enrichment
Caption: Supplementary Table S4Gene sets used for enrichment

Paper: PMC9040018 (part 2 of 4)
